Source: Rummagene, which extracts columns of genes from supplementary tables. Genes are given as human symbols even where the study used another organism, and not in the table's order.

Genes (49): ADCK1, CDK5, COQ8B, CSK, CSNK1E, CSNK1G1, CSNK1G2, CSNK2A1, DYRK1B, EIF2AK1, FES, FGR, GSK3A, IKBKE, IRAK4, LCK, MAP2K2, MAP2K7, MAP4K1, MAPK3, MAST3, MATK, MTOR, NEK6, NEK9, NUAK2, PDK2, PRKD2, PSKH1, RIOK1, RPS6KB2, SBK1, SCYL1, SCYL2, SDHA, SRPK1, STK10, STK11, STK25, STK35, STK38, STRADB, TESK1, TGFBR1, TLK2, TNK2, TUBB, VRK3, ZAP70
Column: grsb-10-2016-085.nxml--GENE_NAME
Caption: genes, 37 genes were significantly upregulated (Table 2) and 55 genes were significantly downregulated (**Table 3**)  List of protein kinase genes significantly downregulated in severe CFS/ME group compared with nonfatigued controlsTNK2TGFBR1CSNK1G2STK11CSKSTK10CSNK2A1PRKD2DYRK1BSBK1FESSTK25SDHAADCK4TUBBNEK9STK35IKBKEEIF2AK1VRK3RIOK1MTORNEK6RPS6 KA4STRADA*SCYL2CDK5MATKMKNK2*IRAK4MAP4K1FGRSTRADBPDK2STK38CSNK1G1LCKRPS6KB2ADCK1PSKH1DMPK*ZAP70CASK*SCYL1CSNK1ESRPK1GSK3AMAPK3MAP2K7FLJ25006NUAK2MAP2K2TESK1TLK2MAST3

Paper: PMC5003121
